Paper: PMC6582871
Gene lists read by software from the paper's tables and supplementary files (Rummagene). Names were converted to human gene symbols, whatever the organism studied; row order is not kept.

Column: ECAM2019-9241403.nxml--Gene_name
Caption: integrated to obtain the insomnia-related disease protein targets. A total of 39 potential targets (**Table 2**)  Information on potential targets and the topological attributesGABRA2GABRA1GABRA5GABRA6ESR1NR1I2CYP19A1NR1H4NR1I3CHRM3CHRM2CHRM1PTGS1SLC6A2GABRA3CYP3A4HCRTR1DRD2ADRB2OPRD1OPRM1DRD1SMPD1TRPV1ADRA1BKCNH2HTR3ACALM1SLC6A3ADRA1DADRA1AUGT1A1SLC6A4CA2GABRA4CHRNA7HTR2ACHRM4CHRM5
Genes (39): ADRA1A, ADRA1B, ADRA1D, ADRB2, CA2, CALM1, CHRM1, CHRM2, CHRM3, CHRM4, CHRM5, CHRNA7, CYP19A1, CYP3A4, DRD1, DRD2, ESR1, GABRA1, GABRA2, GABRA3, GABRA4, GABRA5, GABRA6, HCRTR1, HTR2A, HTR3A, KCNH2, NR1H4, NR1I2, NR1I3, OPRD1, OPRM1, PTGS1, SLC6A2, SLC6A3, SLC6A4, SMPD1, TRPV1, UGT1A1
